Paper: PMC7616986 (part 2 of 6)
Gene lists read by software from the paper's tables and supplementary files (Rummagene). Names were converted to human gene symbols, whatever the organism studied; row order is not kept.

Column: EMS181817-supplement-Supplemenatry_tables.pdf-104-PCYT1A
Genes (27): ATG9A BCL6 C17orf78 CAPN15 CCDC13 CCR3 CERT1 DISP2 ENC1 FABP1 GABRP HAVCR2 HIGD1A IGF1R IL17RC MAPK9 NCKAP5 PANX2 PEAK1 RABGAP1L RAET1E SCNN1B SLC9D1 SPON2 SPTY2D1 STX2 TNC

Column: EMS181817-supplement-Supplemenatry_tables.pdf-105-C6orf62
Genes (26): AGO4 ANXA8L1 CD34 CIMAP2 DMRTA1 DRAM2 FADS6 GOLGA5 ITGB7 KMO LUZP1 MYO9A PALM PAQR7 PCBP4 PEX11B SLC34A3 SLC39A9 SPECC1L SYNGR3 TFPI2 TGFBR1 TM7SF2 TNFRSF11A ZNF281 ZNF611

Column: EMS181817-supplement-Supplemenatry_tables.pdf-106-SOCS5
Genes (25): ACP2 C1orf50 CARS1 CHFR CLTCL1 EVX1 GMEB2 HIPK1 MAP1LC3A MAPK7 NAA60 NOMO1 NWD1 PAQR3 PHLDB2 PSD3 RAB25 SH3PXD2A SLC11A1 SLC45A2 SLCO4A1 SPEN TLDC2 ZNF224 ZNF430

Column: EMS181817-supplement-Supplemenatry_tables.pdf-107-PRDM6
Genes (28): ARHGEF6 CHRNA10 CPT1B CSF3R EPHA10 FAM110C FGF2 FSIP2 GALNT2 ILDR1 JDP2 MED29 MIB2 MYL12A NDST1 NTAN1 PLB1 PLPP1 POLR2A RALGAPA2 RIN3 TFF3 TMEM200B TMEM214 TMEM236 UBA7 WDR97 ZNF75D

Column: EMS181817-supplement-Supplemenatry_tables.pdf-108-RP11_96D1
Genes (25): ADCY6 ARHGEF28 BMF CCDC170 CDH4 CYBRD1 EEIG2 EPDR1 FOLR2 GRAMD4 KCNE3 KMT2E KRT81 NISCH NPR2 RBM24 RILPL1 RNF13 RNMT STARD3 TBL1XR1 TMPRSS7 TPSB2 ZNF189 ZNF44

Column: EMS181817-supplement-Supplemenatry_tables.pdf-109-PIEZO1
Genes (26): ABHD17B ASPH CCDC9 CCL2 CD22 CLTC CTDNEP1 EPB41L5 EZH1 GALNT7 HCN3 LIMCH1 METTL15 NBR1 NPR3 PDLIM4 PHF21A PPM1A RNF24 SH3TC2 TM6SF1 TOB2 VCPIP1 ZNF532 ZNF827 ZSCAN25

Column: EMS181817-supplement-Supplemenatry_tables.pdf-110-UBL4B
Genes (25): AMN1 C5orf15 CHST5 CLEC14A ELOVL7 GYS1 HERC3 LRRC66 MBP NRBF2 NRBP2 OGFRL1 PER3 PLXNA2 PRKCD RHOQ SLC22A14 SPIN1 STAP2 TMPRSS6 TNFAIP8 TNS3 XAGE2 YJU2B ZNF778

Column: EMS181817-supplement-Supplemenatry_tables.pdf-111-PPM1N
Genes (26): AKAP19 ALAS1 AMDHD2 ASPHD1 BRD4 CAPN3 CDK13 CFAP58 CTC1 DSE DUSP1 FAM149B1 HIC2 KANSL1 KLF10 MAP2 MSANTD3 RLIM SIRAL2 SLC25A30 STK4 TMEM132A TRPV3 TSPAN2 VPS11 ZBTB5

Column: EMS181817-supplement-Supplemenatry_tables.pdf-112-RP11_175O1
Genes (27): AP3S1 BRSK1 C1orf56 CADPS CECR2 CHD1 EML2 GARIN1B IL22 IQGAP1 LTB NECAP2 NOL3 NR4A3 PALLD PTPRM QKI QRICH2 RBMS1 RC3H2 RFX1 STIM1 TAOK2 TBC1D32 TLE4 TMEM170A TNFRSF19

Column: EMS181817-supplement-Supplemenatry_tables.pdf-113-GPATCH8
Genes (30): ADGRG7 AMPD3 ANXA2R C12orf75 CCDC85C COL6A2 CYFIP1 DNER FAM25G FHOD1 FMO5 ICAM2 ITIH5 MEX3D NAGA NOTCH3 OAF PCIF1 PHLPP1 PPP2R5A PSME4 RB1CC1 RIT1 RNF44 SHPK SRPRA TBC1D10B UBASH3B UPK3B VWA7

Column: EMS181817-supplement-Supplemenatry_tables.pdf-114-LINC00294
Genes (26): ABCC5 ADIPOR1 ALPP AP5B1 C18orf32 CFAP46 COQ10B CSF2 GABRA2 KIF3B MBD1 MLF1 NHERF1 P3H2 PHF8 PIP5KL1 PTGER4 PUDP PVR RUNDC1 S100A5 SLC35B3 SULT1B1 VIPR1 ZNF319 ZRANB1

Column: EMS181817-supplement-Supplemenatry_tables.pdf-115-FAM189A2
Genes (26): ANKRD13D ARHGEF10 ATP9B CAPN12 CD93 CRYAB CXCL6 DNAJA4 DNAJC16 EXOC6B FOXL1 GAB1 GAB2 GDAP2 H4C14 HDLBP KCNC4 KIAA0513 MTF1 RBL2 RGS20 SPINK5 SPNS3 TMEM158 ZNF226 ZNF800

Column: EMS181817-supplement-Supplemenatry_tables.pdf-116-SCRN1
Genes (26): B4GALT4 BRPF3 CDNF CORO1B DPP8 ECHDC2 FMNL2 FMR1 IKBKB IL20RB IP6K1 KCNK7 LILRA5 LRRC42 NACC2 OPLAH PAFAH1B2 SKIL SLC35A5 SOCS3 SYS1 TLR9 TMEM87A TNNI2 ZNF12 ZNF654

Column: EMS181817-supplement-Supplemenatry_tables.pdf-117-RP11_567C2
Genes (28): CCDC50 CCDC92 GGA3 GLIPR1 KLHL24 LMTK1 LRG1 LRRC8D LYPD1 MADD MS4A12 POLN PROM1 RAP1A RARG RASA1 SLC33A1 TBC1D9 TMEM176B TMEM94 TNK1 TNNT2 UNC13A USP35 ZACN ZNF335 ZNF607 ZNF697

Column: EMS181817-supplement-Supplemenatry_tables.pdf-118-TMEM45A
Genes (25): ALKBH7 BATF BROX BTBD9 CDK17 CELF1 COL28A1 DRC1 EAF2 GOLGA1 H4C5 IL15RA MANSC1 MIDEAS N4BP2 RABGAP1 RABGEF1 RNASEL SPATA20 STING1 TMEM229B TRAF6 VSIG10 VTI1A WHAMM

Column: EMS181817-supplement-Supplemenatry_tables.pdf-119-RP11_190J1
Genes (27): AGR3 AQP12B ARID3B CCNDBP1 DIO3 DRC12 EPHB6 LIN7B MOGAT2 NGEF PKN1 PLCE1 PLK2 RAB18 SCX SLC35E2B SOS1 SP3 SPATA6L STXBP3 TIGIT TMCO4 WAC ZBED2 ZFX ZNF449 ZSCAN22

Column: EMS181817-supplement-Supplemenatry_tables.pdf-120-GABRR2
Genes (23): ABCB1 ANKRD1 APOBEC3C ARHGAP18 BCAP29 CCDC28A CREG2 DNAH1 ESAM FBXL20 GOLM2 GUCA2A HACD2 LRP4 MAN1C1 NRP1 ORMDL3 PBLD PITPNM2 PTGIR RNF2 SOD2 TFPT

Column: EMS181817-supplement-Supplemenatry_tables.pdf-121-MAPK8
Genes (24): AEN AKT2 ANPEP ARHGEF2 CSF2RA FCHSD1 HSPA5 IL2RA IRF9 JCAD KCTD10 MARVELD3 MBTPS1 PHF23 PTGDS PTPN1 SLAIN2 TBC1D10A TDP2 TMEM50A TMEM81 USP30 ZBTB1 ZNF814

Column: EMS181817-supplement-Supplemenatry_tables.pdf-122-ZER1
Genes (24): ABCA13 ALPK1 CD274 CHIT1 CPD DYNC1LI2 FOXJ3 GJB5 GLIS3 KIF21B LHFPL6 LYZ MAP3K9 MTCL1 MYO18A NR4A1 PCDHGA7 PDK1 PMM1 RGS6 RSPO3 SSBP2 SYNRG TMEM117

Column: EMS181817-supplement-Supplemenatry_tables.pdf-123-HLA_DQB1
Genes (26): BEST4 CA12 CDKL5 CERCAM CLEC5A DERL2 FBXL2 GP6 HEATR5A HIVEP1 JAML LIMK1 MAPK8IP3 MARCHF6 MED14 NUFIP2 POR RAG1 RENBP RGL2 RNF181 SCAF1 SLC9A7 STX5 ZBED6 ZFPM2

Column: EMS181817-supplement-Supplemenatry_tables.pdf-124-RP11_626H1
Genes (24): BIN2 BRD1 CBL FBXL17 FRAS1 GIMAP5 GMFB GPATCH2L HMBOX1 ICAM4 IL23A JPT1 MREG PFKFB4 SH2B3 SPATA12 SPRYD3 STAT1 TMEM191B TP53BP2 TRIP4 USH1C VAV2 ZNF385D

Column: EMS181817-supplement-Supplemenatry_tables.pdf-125-PPBP
Genes (29): ACBD5 CHIC1 CIPC CTSL EPSTI1 ERCC1 GGA1 GOLGA8B GRID1 HRK IGFL2 IHH IL18R1 KDM2A KLF5 KSR1 LMF2 MAN2C1 NIPBL PTPRA RAB3IP RAB40C RASA4B RGL1 SHROOM4 SLC37A3 TRIQK TRPM7 YTHDF1

Column: EMS181817-supplement-Supplemenatry_tables.pdf-126-AP2A1
Genes (28): BLZF1 C6orf89 CCR1 COL5A3 CTIF EEF2K FGL2 HSD17B3 LDLRAD1 MKRN2OS MYADM NBPF12 NEDD4 NNMT OSR2 PGAP4 PLEKHH2 PPCS RHCE SDC1 SLC5A9 SLC67A2 STRIP1 TNRC6C UBE2Q1 UBE4A VLDLR WDR11

Column: EMS181817-supplement-Supplemenatry_tables.pdf-127-CILP2
Genes (18): ATG16L1 BCL2L2 CASKIN2 CDS2 CUL7 DMXL2 GALR2 IL1R2 LIPG NCOA4 NCOA6 RELL1 SYCE1L TTC9B UBXN10 VANGL1 ZNF417 ZNF664

Column: EMS181817-supplement-Supplemenatry_tables.pdf-128-RP11_16E12
Genes (26): ANKRD62 BAHD1 CCDC93 DDI2 DOC2B EOGT FAM174A GPR82 HEBP1 HOXD11 KRT13 MOB1B OLFM1 PCNX3 PKD1 PLEKHH3 PLEKHM3 PLXNC1 PRKG2 PRODH SACK1B SLC14A1 SNTB1 SOD3 TSPAN17 ZC3H12C

Column: EMS181817-supplement-Supplemenatry_tables.pdf-129-FUT4
Genes (23): ARMCX3 C1orf21 CSAD CUL3 DDIT4 DHX58 FKBP14 GCNT4 INPP4A ITGA11 LGALS8 MMP23B NPNT PBXIP1 PCDHGB5 PHYHIP PLEK2 RNF10 SLC30A7 STPG4 TMPRSS5 VPS37C ZNF440

Column: EMS181817-supplement-Supplemenatry_tables.pdf-130-MT_ATP8
Genes (25): ALKAL1 ANKRD28 CMTM3 DYNLT4 EXOC8 FOXK1 GRID2IP KRT83 LAMP5 LGALS9B MECP2 MIER1 MPEG1 NIPAL2 PCLO PNMA1 PPM1M SGK2 SPOCD1 TAL1 TBC1D3L TOX4 TPST1 TRAFD1 ZDHHC20

Column: EMS181817-supplement-Supplemenatry_tables.pdf-131-GATM
Genes (21): BNIP2 C1orf198 CHMP6 CITED4 COG5 EFEMP2 FBXO6 FOXP3 GINM1 MAPK1 N4BP2L2 PRICKLE1 PRR16 RASGEF1B SMAD4 SPTBN5 UBQLN2 ZNF213 ZNF358 ZNF726 ZNF80

Column: EMS181817-supplement-Supplemenatry_tables.pdf-132-DMWD
Genes (22): ABHD15 AMMECR1L APC ARL10 ASPRV1 CCNY CLK3 DHRS7 GCOM1 GPR39 KIAA1614 MRTFA NCMAP OPHN1 OTUD4 PRKACA QTMAN RAB1B RBM33 RNF167 SLC2A12 WDR44

Column: EMS181817-supplement-Supplemenatry_tables.pdf-133-HYPM
Genes (25): BRINP1 CCN4 CPPED1 CRY1 EDN3 EPG5 FOSB IER5L IRAG1 IRGQ ITM2B KAZN KCTD5 MOB3A PIK3CD PLCL2 SLC38A10 SLC44A2 SNX8 SUPT6H TBC1D25 TBX3 TWSG1 UBQLNL UBR3

Column: EMS181817-supplement-Supplemenatry_tables.pdf-134-AHCYL1
Genes (23): ADTRP ARHGEF7 ATP6V0D1 BCO1 CALHM6 EIF1AD FAM53C IYD LACC1 LGMN MXD4 NCF1 NOVA2 PDZD7 SLC75A1 SPTLC1 UMAD1 USP31 USP4 VPS37A WDR91 ZNF564 ZNF568

Column: EMS181817-supplement-Supplemenatry_tables.pdf-135-NRG4
Genes (24): ADRA2A ATP1A2 CDK9 DTNA EME2 GOLGA4 GPER1 IKBKE IKBKG MROH7 MSMB MYL12B MYLK OFD1 PLXND1 RAB11B RHBDD1 RNF144B RNF7 ROCK2 THSD4 TOR1AIP1 WNT9A ZDHHC7

Column: EMS181817-supplement-Supplemenatry_tables.pdf-136-GREB1L
Genes (25): ATG4A B3GALT6 CALB1 FGD5 FRMD1 FRYL GMEB1 GTF2B IGF2BP3 IQSEC1 LYSMD3 MDM4 NBDY NT5DC4 PGM3 RASA4 RNF139 SH3PXD2B SSH1 THEMIS2 TMEM151A TMEM179B TMEM79 TRAF1 USP24

Column: EMS181817-supplement-Supplemenatry_tables.pdf-137-GOLPH3L
Genes (26): ARL14EPL ATF7IP BCR CDC14A ENTPD5 F2RL3 GRAMD1C HGD KIAA1549L LONRF1 MIGA2 MMP2 NR6A1 PPM1B PRSS16 PTPN9 RUNX3 SDC3 SHBG SRXN1 TMEM154 TMEM9B TRAPPC10 ZBTB22 ZNF225 ZNF334

Column: EMS181817-supplement-Supplemenatry_tables.pdf-138-TINCR
Genes (23): AIM2 ANKRD22 BICRAL BRAF CAPN1 CCDC17 COL1A2 FAM3A INSL4 KCNJ6 LILRA2 MANSC4 NXF2B PRKN PRXL2B PTPN13 RAVER1 RIMOC1 SACK1F SLC5A2 TERF2 TRIP11 ZNF600

Column: EMS181817-supplement-Supplemenatry_tables.pdf-139-RP11_245J9
Genes (25): AMY2B ANKRD35 ATXN7L1 C7orf57 CAPS CCND1 CEACAM3 KIF3C LTBR METTL25B MINDY3 MUC5AC MYO18A MYOM1 NFATC2IP PDE6B PLA2G2A SIK1 SOWAHB TCIM TMEM200A TREM1 TSHZ1 VTN ZMAT3

Column: EMS181817-supplement-Supplemenatry_tables.pdf-140-CST7
Genes (25): ACKR2 ANXA10 ASCC2 BSDC1 CA4 CD163L1 CHMP2A CLEC16A CLEC7A CRIP2 DCAF5 DENND4A EDA EFNA3 GAPVD1 HOXB7 LRRN1 NBAS OXR1 RELT SORT1 SP2 TRIM16 ZNF341 ZNF791

Column: EMS181817-supplement-Supplemenatry_tables.pdf-141-OLFML2A
Genes (22): ARHGEF10L CD72 CDC34 CPE CREBL2 DCBLD1 EFCAB5 ENTPD3 GPRIN1 LRRTM1 MTMR14 PEX26 PLOD1 POU2F3 RAB11FIP4 SLC45A3 SNIP1 TMEM74 TTC21A ZC3H3 ZIC5 ZNF316

Column: EMS181817-supplement-Supplemenatry_tables.pdf-142-CXCL14
Genes (23): ARVCF ATG4D C1RL CDK2AP2 CDKN2AIP EXOC3L1 GTF2IRD2B HELZ LZTS3 MARCO MYRFL NEIL1 NOMO2 PCSK4 PRKCH RAI1 RBM5 RWDD2A SAMD12 SLC25A18 STK35 TNIK USP6

Column: EMS181817-supplement-Supplemenatry_tables.pdf-143-FAM109A
Genes (24): ANKRD10 ATMIN AXL COPG1 DRD1 EBLN2 ERN1 EXOC3L4 FBLL1 FSCN2 GBF1 GLIS2 GPR135 KCTD20 KRT5 LHFPL7 LNX1 NUPR2 PPP3CC SRSF5 SYT5 TBC1D5 TMEM175 UBTD1

Column: EMS181817-supplement-Supplemenatry_tables.pdf-144-ADAMTS2
Genes (24): ACTB BIRC7 CSRNP2 ELF1 ENTREP2 FBXO48 GALNT10 GLMP KCNMB1 MCL1 MCM3AP NKIRAS2 PHF12 PLGLB2 RASL12 RUFY2 THY1 TNIP3 VCAM1 WIZ XKR4 ZDHHC13 ZNF561 ZNF699

Column: EMS181817-supplement-Supplemenatry_tables.pdf-145-TLR4
Genes (23): ABI3BP BRWD1 CCDC88B CHRNE CIITA CYP2D6 DHRS2 DNASE2B EBF1 ENTPD7 FGF18 FLACC1 H2AC19 MPO NOD2 PCDHA5 PLVAP PRSS27 RARRES1 SH2D3C SMPX SYNPO2L TM2D2

Column: EMS181817-supplement-Supplemenatry_tables.pdf-146-HAP1
Genes (22): ANG ARHGEF37 CAMK4 CANT1 CHST1 CRACD HEXD INPP5D KCTD2 KREMEN2 LIG4 NXPH4 PAK3 PCDHGA10 PPM1J PTGER1 PYROXD1 SAR1A SLC3A1 SMCR8 TRIM62 ZNF394

Column: EMS181817-supplement-Supplemenatry_tables.pdf-147-RP11_838N2
Genes (25): AGAP5 ARPC2 ATAD3C ATP7B CARMIL1 CCNT1 CXCL10 DDX3Y ERAP2 FBXW4 KRT4 LATS1 NFATC4 NR1I3 RGL3 SEMA6D SERPING1 SLC3A2 SPATA18 SPP1 TAF5L TEKT4 UBE2E2 VWA2 WDR27

Column: EMS181817-supplement-Supplemenatry_tables.pdf-148-MT_ND1
Genes (23): BAK1 BRAP CCL22 CD151 CLEC18C CREB5 CRTC3 KLK1 LYG1 MAPK8IP2 MDM2 MEDAG MT1M POPDC1 RNF217 SFT2D3 SIRPA SLC22A31 SLC2A14 SLC7A14 SLIT1 TRAPPC6B ZNF431

Column: EMS181817-supplement-Supplemenatry_tables.pdf-149-H6PD
Genes (22): ATP6V1C2 C9orf85 CACNA1F CADM2 CXCL11 ESRRA INPP5F MCAM MYO1A OS9 RGPD5 RP1L1 SH3GLB2 SLC22A1 SNAPC3 TBC1D8B TMEM39A TMEM8B TNFRSF9 TRPM3 UAP1 USF3

Column: EMS181817-supplement-Supplemenatry_tables.pdf-150-NLGN2
Genes (27): ADRA1D CDK14 CHKA CRYBG3 EQTN ETFDH FAM50A FBXL16 GOLGA6L4 HS6ST1 HYAL3 KLHL28 LETM2 MATCAP1 PIP4P1 RAPSN RPA4 SAP25 SEPTIN9 SIK3 SLC28A2 SLC9A6 SNAPC2 TANK TMEM86A TWF1 UBC

Column: EMS181817-supplement-Supplemenatry_tables.pdf-151-RP11_747D1
Genes (21): ASB6 ATAD1 BICD2 BMP8B BTRC CPAMD8 CRTC2 DOCK7 ESR2 GLI1 IFI44 KMT2A MCTP2 NID2 POLM RAB14 RAB2B RNF123 RNF4 ZNF117 ZNF567

Column: EMS181817-supplement-Supplemenatry_tables.pdf-152-FNBP1
Genes (24): AGO2 C1S CASD1 CCDC97 CERS2 CMTR2 CNN1 DNAH12 ERF FAM219B FER GPRASP1 HDAC11 IGSF6 IKZF1 IVNS1ABP LPCAT2 PPP1R1C RAB17 REV1 SETD5 SLC31A2 ZBTB41 ZNF528

Column: EMS181817-supplement-Supplemenatry_tables.pdf-153-AC017002_1
Genes (22): AKAP17A BPIFA2 CD40 CTNS GAS2L1 GDPD2 HPGDS JARID2 LASP1NB MRTFB NPAS3 NPY1R RASAL2 RGP1 RNF14 RPH3AL SLC26A1 SPRY4 SUPT5H TNFRSF18 TRIM45 VPS13C

Column: EMS181817-supplement-Supplemenatry_tables.pdf-154-KCNJ5
Genes (22): ADAP1 ADCY9 ATP13A4 C1orf159 CD2BP2 CNST ECPAS FAM193B FXYD7 GNAS PLEKHA5 PON2 RNF6 SELPLG SEMA4F SFTPA2 SH3BP5L SHC4 SRCAP SYTL5 TLR6 ZNF322

Column: EMS181817-supplement-Supplemenatry_tables.pdf-155-OTUB2
Genes (17): CBX7 DMTN DNAJB12 EML6 FARP2 FCER1G GSK3B LEAP2 LNPEP LZTR1 MTMR9 PLA2G2D SPOCK1 SPRED1 SUFU TMEM88 TTC7B

Column: EMS181817-supplement-Supplemenatry_tables.pdf-156-THEMIS
Genes (17): ARSI EPC2 GGN GNMT GRAMD1A GRB7 KCNG1 MFSD2A NHERF2 PACS2 REN SFI1 SLC25A36 SORBS1 THNSL2 TMEM38A ZCCHC2

Column: EMS181817-supplement-Supplemenatry_tables.pdf-157-TSPYL2
Genes (24): AKAP10 ANKRD33 ARHGEF18 BTBD8 CAB39L CCL13 CRACR2B DNAJB6 DRAM1 GNRH1 HAVCR1 HOMER3 IL12RB1 KANSL3 MATCAP2 MINDY1 NEK5 PGAP3 PIGG SNN TCF20 TTBK2 UPK3A VOPP1

Column: EMS181817-supplement-Supplemenatry_tables.pdf-158-RP11_297M
Genes (27): ADCY7 ALOXE3 AP2A2 BEX2 BTD CXorf65 DIP2A DNHD1 DTX1 HMGCR ILDR2 IPMK MAPK11 NXF3 PARP3 RBMS3 SLA2 SQOR STRC TEX14 TLN2 TTC14 UBE2A UEVLD USP34 WFDC1 WFDC5

Column: EMS181817-supplement-Supplemenatry_tables.pdf-159-LINC00239
Genes (24): AHRR ALG10B AQP8 ARHGAP31 B3GALT1 CARD14 CD1C EFCAB13 ELOB ESCO1 FXR2 GRK5 IGSF8 ITGA6 KATNIP LIN37 N4BP3 PCDHGA1 SKAP2 SPESP1 THBS2 TNFSF14 TUG1 ZDHHC11

Column: EMS181817-supplement-Supplemenatry_tables.pdf-160-RP11_12J10
Genes (24): ANKFN1 ARMCX4 ASTE1 CD6 FBXO42 GTF2I IL17RA IL24 KCNN2 KCTD13 KDM4C MPP3 MSC PBX4 PCNX1 PERM1 PIK3CA PLCB3 STK38 TCAP TRIM58 UGP2 UNC5A ZNF704

Column: EMS181817-supplement-Supplemenatry_tables.pdf-161-G0S2
Genes (25): ABCC10 CABLES1 CFD DAPK2 DNAJB14 DNASE1 EPC1 FAM149A GDPGP1 HOXA4 HPS5 IL5 INAFM2 JMY KLK13 PLS3 RALA RBM44 RBM6 SOCS1 ST3GAL6 SYNE2 TMEM248 TMEM95 ZFP57

Column: EMS181817-supplement-Supplemenatry_tables.pdf-162-KRTAP5_9
Genes (25): ACKR3 ARHGEF16 ARTN C11orf24 CHM COL5A2 DMXL1 EVI5 FGF11 FUCA1 LPAR2 LRFN3 MEIS1 MKNK1 OTUD3 PARD3B PDE4D PTGIS SCN3B SNPH SNX12 TGFB2 UBN2 YY1AP1 ZNF792

Column: EMS181817-supplement-Supplemenatry_tables.pdf-163-PTPRE
Genes (21): ANXA8 ATP6AP1 BTBD10 EFNA5 EXPH5 HPCA LYRM9 NUMA1 ODAD3 PRKAA2 RAB12 SAA4 SETD7 SH3BP5 TNKS TPTE2 TRERF1 TTBK1 UGGT1 ZNF516 ZNG1E

Column: EMS181817-supplement-Supplemenatry_tables.pdf-164-SIDT2
Genes (24): ADGRE2 ARID3A C1R CRX CTF1 CXCL5 DIP2C EGR3 FBXL18 IFI16 KCND1 KRABD3 MBTPS2 NPB SLC24A1 SNAI3 SPACDR SRGAP2C SVOPL TBC1D15 TRIM47 VSTM2L WDR7 ZNF746

Column: EMS181817-supplement-Supplemenatry_tables.pdf-165-RP6_109B7_4
Genes (22): CAMSAP1 CATSPERB CCN5 CMPK1 ETFRF1 FAXDC2 FOLR3 FZD1 GOLGA6L9 IFT70A KANK2 KLC3 LY6G5B NFAM1 RHOT1 STARD8 TPRA1 UAP1L1 VRK3 YES1 ZNF324 ZNF514

Column: EMS181817-supplement-Supplemenatry_tables.pdf-166-MT_ND5
Genes (22): BTBD3 DSEL EPHA4 GJC2 GRM3 HES7 HYCC1 IL17C LARP6 LBX2 LONP2 MICU1 NLRP2 PABIR3 PLD1 PRPH SEL1L3 SNX24 TSC2 TTC39A UTS2 ZNF784

Column: EMS181817-supplement-Supplemenatry_tables.pdf-167-APBB1
Genes (24): ACAD10 ANKRA2 APLP1 CATSPERG DENND2A DNAJB4 HDAC6 IRAK3 KMT2B LNPK NCBP3 NIPAL1 NOXRED1 PER2 PLSCR2 PRMT7 PRRG2 SIL1 SOX9 TAPT1 TGFBR3 THBD TRAPPC8 ZNF106

Column: EMS181817-supplement-Supplemenatry_tables.pdf-168-RP11_269F1
Genes (18): ABCA7 APOOL ATL1 BCAS4 CR1 FBXO31 IPO13 KCND3 LRRC8E PCP4L1 PPP3R1 SCGB3A2 SERF1B SLC39A5 STAT4 TAF4 TRIM23 ZNF454

Column: EMS181817-supplement-Supplemenatry_tables.pdf-169-CCL5
Genes (20): ATP6V1E1 BST2 CEP76 CYB561D1 FAM131C FAM8A1 HIC1 KDF1 NECTIN3 PCDH19 PHF13 PIWIL2 PRMT8 PSPN RAB33A SMIM29 SSTR2 TCHH ZNF28 ZNF701

Column: EMS181817-supplement-Supplemenatry_tables.pdf-170-CCL3
Genes (28): CARNS1 CDR2L CLGN COL12A1 CSF2RB CTLA4 DNAJC1 DUSP22 EPB42 ETV7 HPS1 HSPA12A MUCL1 NBPF15 PDXP PDZK1 POPDC3 RMC1 RSRP1 SGSH SNED1 SRGAP3 TEKT3 TXNDC11 VPS8 ZFYVE16 ZNF467 ZNF526

Column: EMS181817-supplement-Supplemenatry_tables.pdf-171-RAB33B
Genes (18): ABCA1 ABCA2 ANXA6 C2orf72 CD79A CRYBA4 EPCAM FBXO8 FCHSD2 FYRD1 GANC GOLGA7 KLHL38 KYNU MYH11 SLC9C1 ZC3H12A ZNF609

Column: EMS181817-supplement-Supplemenatry_tables.pdf-172-RP11_422P2
Genes (25): ADRB2 ANKS1A CAVIN4 CCR4 DCAF10 EPB41L4A FGF3 FPR3 GCNT2 GSE1 LDB1 NBPF10 NFKBIL1 NLK PPP1R9A RTTN SIK2 TCAIM TP53AIP1 TRIM21 TTYH1 UPF1 ZBTB33 ZNF101 ZNF200

Column: EMS181817-supplement-Supplemenatry_tables.pdf-173-NAV1
Genes (23): ADRA2B CCL3L3 CEBPE CNTNAP1 MID1 NAPRT NUAK1 PCYOX1 PROM2 PRORP PSD RYK SERTAD4 SMPDL3B SPDYA SPI1 SPON1 TBX15 TMEM134 WSCD1 ZDHHC17 ZNF518A ZNF674

Column: EMS181817-supplement-Supplemenatry_tables.pdf-174-SPTB
Genes (22): AKNAD1 ASMT C17orf107 CCSER1 CDR2 CHML CNFN COL6A3 FAM156B GCNA GRIN3A KIAA2013 PIGQ PLEKHG7 PRKACB PTHLH SEC14L2 SLC25A53 TNXB TRAF3IP2 VPS13A WNT10A

Column: EMS181817-supplement-Supplemenatry_tables.pdf-175-DGCR6
Genes (23): CAPZA1 CEBPD CLMB CRPPA DCLK1 DHDH DVL3 GLIPR1L2 HORMAD1 KMT2D LGALS3BP MAP2K7 MFSD1 PDGFD QRICH1 SCAND3 SLAMF6 SNX11 TCAF2 TECPR1 TMEM132D TYROBP ZFP36

Column: EMS181817-supplement-Supplemenatry_tables.pdf-176-TM9SF1
Genes (18): ADGRB2 ADPRM BRD2 CCL7 DYNLL2 FAM47E GBE1 GJB2 HCAR3 LVRN NBPF19 PHGR1 PPRC1 SNAI2 SOX13 TADA2B WDR6 ZDHHC1

Column: EMS181817-supplement-Supplemenatry_tables.pdf-177-SYCE3
Genes (18): ARHGAP6 ARHGDIA ATP6V1F CAPN14 CCL14 DIRAS2 GORASP1 GPS2 JAZF1 LIX1L MBD5 MED26 NICN1 NKPD1 ONECUT2 SCUBE2 WDR47 ZNF493

Column: EMS181817-supplement-Supplemenatry_tables.pdf-178-FAM209A
Genes (18): ABCA10 CEACAM4 CHSY3 GRAMD1B KCNQ4 LRRC8C MKX NEBL NEU4 POPDC2 RGS3 SFR1 SYNJ2BP TMEM47 TTLL1 WDR1 ZBTB42 ZDHHC21

Column: EMS181817-supplement-Supplemenatry_tables.pdf-179-HCAR1
Genes (22): AKAP5 AP4E1 ARK2N ATXN2 C19orf47 CA14 CA9 CYP3A7 GGPS1 GIT2 ITPKA PPM1L PRRC1 PSEN2 RHOH SLC26A11 TM6SF2 TMEM198 YEATS2 ZNF155 ZNF320 ZNF441

Column: EMS181817-supplement-Supplemenatry_tables.pdf-180-TSPAN9
Genes (22): ARHGAP10 BANK1 BCLAF3 C20orf202 CLASP2 CPLANE2 CPNE5 DNASE1L3 DORIP1 ETV2 FOLR1 FOXP2 FZD10 MED23 NFKBID OXCT2 PRKRIP1 SESN3 STON2 ZDHHC11B ZFYVE9 ZNF267

Column: EMS181817-supplement-Supplemenatry_tables.pdf-181-USP15
Genes (22): ALS2 AOAH ARG2 ATCAY C1orf54 C2orf68 COL21A1 CYP26B1 MLC1 NDRG4 NYNRIN PATE2 PBX2 PIP4K2A PLEKHH1 RASSF5 SAP130 SHANK3 SHF TMEM106A TNS2 ZSWIM9

Column: EMS181817-supplement-Supplemenatry_tables.pdf-182-RP4_657D16
Genes (22): ADGRL2 CNOT11 DCLRE1C FCMR FCRL2 GTF2IRD2 IAPP MAD1L1 MFN2 PHLDA1 PKNOX1 PRRX1 RCAN3 RIC1 RNF31 SPOCK2 TAF7 TANGO2 TUBAL3 ZKSCAN7 ZNF451 ZNF628

Column: EMS181817-supplement-Supplemenatry_tables.pdf-183-ITPR1
Genes (21): APH1B ATP2A1 ATP6V1H CCBE1 CD81 DPYSL2 FAM217B IMPA1 IQCN KCNN3 LILRB1 NDNF NYAP2 PLLP PLXDC1 PPP6R3 SLC39A6 SRPX2 TACC1 TRIM66 UBR5

Column: EMS181817-supplement-Supplemenatry_tables.pdf-184-SLCO3A1
Genes (20): AKAP11 HNF1B IER5 NR1H4 PCBP1 POU5F2 PPP2R3A PRELID3B SHISAL2A SLC17A4 SLC25A34 SLC8A2 SORBS2 STAM TP53TG5 TRIM26 TSPAN15 UGT2B17 YIPF5 ZNF331

Column: EMS181817-supplement-Supplemenatry_tables.pdf-185-MTCP1
Genes (23): CERK CES3 CREB1 ENPP5 F8A1 GRM6 INO80B JCHAIN KCTD21 MMAA NAGLU NCS1 NPHP3 OLFM2 PCDHB14 PDE4B RNF122 SUCLA2 SUN2 SYT1 TMCC2 TMEM263 TRPM6

Column: EMS181817-supplement-Supplemenatry_tables.pdf-186-GYPC
Genes (23): AADAC ACTR3 BNIP3 CDIPT CELSR1 CFAP161 COG7 CYB561D2 DR1 DRD4 GRK4 HAS2 HCN2 JAG2 KLC4 NHLRC4 PRRT4 PWP2 RMDN3 SMG6 TM9SF4 TP53I13 VSTM5

Column: EMS181817-supplement-Supplemenatry_tables.pdf-187-ZNF222
Genes (21): ARHGAP15 CDH16 CLIC2 CUL4B DQX1 GPRASP3 LAIR1 LTBP3 MMGT1 MMP25 PLEKHA2 RUSF1 SLA SLC30A2 SLC52A1 SRF TMEM102 TNRC6B VGLL3 ZNF384 ZNF790

Column: EMS181817-supplement-Supplemenatry_tables.pdf-188-SLC25A45
Genes (17): AKT1 BAIAP3 CNNM1 DEDD ECSCR EFHC1 FAM193A FBXO3 H4C11 HEXIM1 PPP1R3D RHBDD2 SIN3B SLC16A2 SSPN ZBTB17 ZNF585A

Column: EMS181817-supplement-Supplemenatry_tables.pdf-189-ELMO3
Genes (21): ABCB9 ATG2B CD27 CELSR2 EHD3 JKAMP KCNIP4 MFNG NAPB PAEP PDLIM3 PKIA PPP6R2 RALGAPA1 RNASE4 RNASEK STAB1 SWT1 TP53I3 ZNF17 ZNF821

Column: EMS181817-supplement-Supplemenatry_tables.pdf-190-LRRC37A
Genes (22): ANKLE1 BCL2L11 CNPPD1 CYP4F2 DCTN1 FAM229A FBXO28 GPR146 ITGA1 KLF8 KRT36 LUM MDGA1 NAGS PCP2 RIPK3 SOSTDC1 TBC1D14 TK2 TRIM7 ZNF18 ZNF8

Column: EMS181817-supplement-Supplemenatry_tables.pdf-191-RP11_575F1
Genes (21): ALPK2 ASH1L CYGB GJC1 HECTD2 HUS1B ICOSLG LRMDA NTN1 PAOX PGBD4 RNF216 RSKR SCGB2A1 SERTAD3 SLC26A4 TM4SF18 TOP3B TUBB3 ZMAT1 ZNF311

Column: EMS181817-supplement-Supplemenatry_tables.pdf-192-RP11_21L23
Genes (21): ABHD12 ABLIM2 ADAP2 ASCC1 C5AR1 CCDC88A CDKL4 CENPT DAP DIPK1A GOLGA6L2 GRK3 HNF4G MIOX MR1 RAF1 SEMA3A SLC44A1 TRIM36 TSPAN5 ZNF761

Column: EMS181817-supplement-Supplemenatry_tables.pdf-193-LCA5L
Genes (22): CBLL1 CYBB CYP4F8 EFNA2 FAM220A FBXL14 FRMPD3 KDM3B KLHDC1 KLHL36 LHFPL4 PEX14 PLPP5 PRXL2C SGK3 SGSM2 SLC35D1 TENT5C TMEM135 TSNARE1 USP36 ZNF468

Column: EMS181817-supplement-Supplemenatry_tables.pdf-194-ARG1
Genes (25): ACCS APOBEC3G ARID2 CABCOCO1 EIF3C EPHA1 F8A3 FCN1 GZMH KAT6B KHDC4 ME1 MECOM MT1F MTMR12 NPHS1 PIGR PRMT9 SLC37A2 SMIM24 SPICE1 SUMO4 THAP9 ZMIZ2 ZNF883

Column: EMS181817-supplement-Supplemenatry_tables.pdf-195-C1orf229
Genes (25): ACKR1 AREL1 C19orf67 CCDC24 CEMP1 DMTF1 EN1 FAM171B FBXL19 GREM1 HMCN1 LIPA LYSMD4 MAMLD1 MAP3K14 MTMR1 NEO1 NUMBL PRRC2B RIC3 SULF1 TECPR2 TMPPE TRPM4 UBAP2

Column: EMS181817-supplement-Supplemenatry_tables.pdf-196-ZNF529_AS1
Genes (24): ABCB4 ABHD5 ARHGDIG BLTP3A BTN3A2 C2CD2L C5orf22 CYP1B1 FAM234A FCER2 FLVCR2 KLHL34 LCA5 LONRF3 LPL LYSMD1 NDOR1 PBX1 RAC2 SENP1 SEPTIN5 SLC13A4 TGFBR3L TNFRSF10A

Column: EMS181817-supplement-Supplemenatry_tables.pdf-197-RP11_131L1
Genes (19): ACRV1 AKNA ANK3 ARHGAP39 BLK BTN3A3 C5orf46 DNAH9 F2R FLYWCH1 IL23R LMCD1 MAN2B1 PNPLA7 PPIP5K1 RASAL1 RGPD8 SIGLEC7 USP18

Column: EMS181817-supplement-Supplemenatry_tables.pdf-198-LINC01426
Genes (22): ALAD APOBEC3F CRACDL DNAJC24 GLTP GPR17 HCST IL34 NLRC3 PDZD2 PIERCE2 RASL10A SLC6A6 SPAG8 SPCS3 TRIM5 WDR59 WIPI1 ZC3H7B ZNF461 ZNF518B ZNF646

Column: EMS181817-supplement-Supplemenatry_tables.pdf-199-CFAP54
Genes (20): BMI1 CCL4 CD9 CEBPA CFAP74 CLC ERBB4 EXOC3 FAM177B H3-3B IRF5 LRRC37A3 NAIP OPA3 PHKB PURB RAB40AL SLC25A43 SLC25A44 TMEM132B

Column: EMS181817-supplement-Supplemenatry_tables.pdf-200-LAT2
Genes (23): ANGPTL8 ASB12 ATL2 CCDC191 CCM2 CD200R1 CDC42EP4 CPLX1 DAB1 FAM53B MYSM1 NLN NRDE2 PAGE5 PHC3 PHF2 PPFIA4 RHEB RNF215 TCEA2 TMEM187 USP8 ZNF488

Column: EMS181817-supplement-Supplemenatry_tables.pdf-201-MN1
Genes (25): AGFG2 ANTXR1 BET1 COPZ2 DAGLB EPB41L3 ERO1B FABP2 ITPKB MAFA MAS1 MGARP NAPEPLD NFATC1 NUDT14 PLAAT5 RNF183 RPRM SEC22B SERF1A SLC46A1 TCF4 VPS53 ZNF570 ZNF750

Column: EMS181817-supplement-Supplemenatry_tables.pdf-202-RBM27
Genes (24): ABHD13 CCDC30 CELSR3 CHD9 FRMPD1 H2BC18 INTS6L MAFB MYO18B NAGK NBPF14 NFX1 NMT2 OSBPL7 PISD RAB3IL1 SLC26A7 SLC36A1 TMEM150A TNFSF8 TSHZ2 XPNPEP2 YJEFN3 ZBTB47

Column: EMS181817-supplement-Supplemenatry_tables.pdf-203-SLC35G2
Genes (25): ASIP ATP8B3 CNTN3 COL4A2 ELF2 FRAT1 GNB4 GOLT1A IGLL5 KCNH2 KISS1R LAMA1 NACC1 NFE2L3 NIPAL3 NPIPA3 PACRG PDE8B PF4 PORCN PPIAL4G RHOXF1 SIGLEC15 SPHK1 ZNF852

Column: EMS181817-supplement-Supplemenatry_tables.pdf-204-HMGN4
Genes (23): CADM1 DIPK2A FAM3D FAM89A IFIT5 MAP1S MEIS2 MZF1 P2RX7 PHLDB3 PPIP5K2 SANBR SARM1 SH2D5 SMUG1 SPHK2 TMEM167A TRIM4 ZFP41 ZNF621 ZNF678 ZNF687 ZNF730

Column: EMS181817-supplement-Supplemenatry_tables.pdf-205-RP11_115C1
Genes (21): ARAP1 CCDC90B CD8A DNLZ ELOVL3 FBXL5 GP1BA LGALS2 MOG MOSPD3 NOMO3 PLAG1 PNPLA1 RFX7 RNF220 S100A8 STX1A THAP6 ZNF19 ZNF26 ZNF552

Column: EMS181817-supplement-Supplemenatry_tables.pdf-206-NHEJ1
Genes (21): AP1G2 BAG3 C1QTNF2 ELMO2 ENDOV FAM20C HHAT MAPK1IP1L NAXD NPTX1 PCDHB15 PI15 PPP1R36 RAB5IF S1PR4 SCNM1 TAGAP TAP1 ZNF483 ZNF548 ZNF860

Column: EMS181817-supplement-Supplemenatry_tables.pdf-207-RP11_631N1
Genes (25): ABCB6 ANKRD6 ASXL2 ATP8B2 BNIPL CERS6 CNN2 FAM167B FILIP1L H2AC21 KANSL1L METTL25 NEURL2 POLDIP3 RELCH RNF121 SERPINE1 SLC26A6 SPRED3 SPTLC3 STAU2 TTLL6 VWA5A ZC3H12D ZNF236

Column: EMS181817-supplement-Supplemenatry_tables.pdf-208-SLC6A7
Genes (19): AEBP1 ANKRD24 ASIC3 CIMAP1C CLIC1 DENND5A DLEC1 FBXO10 HAL KDM5D LOX LY86 NFKBIB SLC4A3 STAT5B TCL1A TMEM178A TRIM3 TTC34

Column: EMS181817-supplement-Supplemenatry_tables.pdf-209-CTD_3051D2
Genes (24): CACNA2D3 CDKL3 CENATAC FRMPD2 GGT7 HTR4 IGSF1 KCND2 KLHL3 MCC MIA3 NIN ODF2L PDF PROC RBM41 RING1 SEPTIN4 SH3GL1 SIGLEC12 SIM2 SLC4A8 TNNI1 WDPCP

Column: EMS181817-supplement-Supplemenatry_tables.pdf-210-FOXA1
Genes (24): ACAN ADGRA3 AKIRIN2 AMBRA1 ARNT BPNT2 C1QTNF9 CDHR4 FZD8 HACD1 KAZALD1 KLHL20 KRT18 LRAT MACIR MED8 MPDZ NFKBIA PHRF1 RAVER2 SGMS1 SKAP1 STC1 U2AF1L4

Column: EMS181817-supplement-Supplemenatry_tables.pdf-212-EXOC3L2
Genes (22): CAPNS2 CHST3 EPHX3 EXOC4 FGF13 GPR183 KCNH8 KLF7 LIN7C LRRC56 MAP4K1 ORAI2 PSKH1 PYHIN1 RAB30 REST SIX4 SLC39A11 SLFNL1 TTC31 VPS37D ZNF558

Column: EMS181817-supplement-Supplemenatry_tables.pdf-213-PRDM10
Genes (22): A2ML1 AKT3 ANKRD36B ASB15 ATE1 C2orf42 CTSG DYNC2H1 FBXO43 GARIN4 HECW1 IMPG2 KRT10 LIMD1 MED22 MPZL2 NEB NHS NPHP4 RGS5 SPAG7 ZNF541

Column: EMS181817-supplement-Supplemenatry_tables.pdf-214-PHKA2
Genes (22): BCL2L14 CD248 EDIL3 EMX1 GET4 HOXC11 IGSF9B IL2RB KITLG LRRN2 LTBP2 NT5DC3 RBSN SARAF SLC14A2 SLC9A5 TAPBPL TNIP2 TRIM60 VMO1 ZNF525 ZNF706

Column: EMS181817-supplement-Supplemenatry_tables.pdf-215-BFAR
Genes (21): ANKS4B ASAP1 CHRNB4 CNOT8 ENO3 EREG FNDC5 HHIPL1 KIAA0319L MMRN2 ORAI1 PAN2 SBSN SENP5 SLC16A9 SLX4 SNX14 SUSD2 VSIG4 WTIP XRRA1

Column: EMS181817-supplement-Supplemenatry_tables.pdf-217-PRDM16
Genes (22): ACAP3 ALDH1L1 CBARP CCL4L1 COX17 FAM9C GARIN1A GDE1 GPATCH1 KCNJ2 MLXIP PLAGL2 POU6F2 STX16 TNFRSF10C TSG101 TTC6 WDFY3 ZNF140 ZNF517 ZNF606 ZNF707

Column: EMS181817-supplement-Supplemenatry_tables.pdf-218-RP11_32B5_7
Genes (23): AMELX BSCL2 CD4 DNAH3 FAM168A GUCY2D HSPA1L ISM2 LGSN LRFN4 MAGIX MIB1 NFASC NFATC2 NPIPB5 PATL2 RAB37 REPS2 USP2 UTY YTHDC1 ZNF266 ZNF282
